Paper: PMC9973382
Source: Rummagene, which extracts columns of genes from supplementary tables. Genes are given as human symbols even where the study used another organism, and not in the table's order.

Column: crc-22-0073-s01.xlsx-Table_S5-Somatic_alteration
Caption: other subtypes, subtype descriptions from the PanCancer Atlas Oncogenic Signaling publication (10) were utilized (**Supplementary Table S1**)  Supplemental Table 1. Samples utilized from the Cancer Genome Atlas Project (TCGA) including tumor type, subtype assignment, and citation for subtype assignment.Supplemental Table 2. Pearson correlation and Jaccard index comparing all 48 Hallmark Signatures in pairwise comparisons using the full 8,603 tumors from TCGA.Supplemental Table 3. Summary of number in tumor types and subtypes.Supplemental Table 4. Significant somatic alterations including somatic mutations, focal copy number alterations (CNAs), and arm-level CNAs for each tumor type and subtype. (TSG = tumor suppressor gene).Supplemental Table 5. Number of significant tumor types per somatic alteration.Supplemental Table 6. Results of Wilcoxon rank sum test of somatic alterations versus Hallmark signatures in tumor type analyses.Supplemental Table 7. Permutation test result of somatic alterations versus Hallmark signatures.Supplemental Table 8. Results of Wilcoxon rank sum test of somatic alterations versus Hallmark signatures in subtype analyses.Supplemental Table 9. c2 testing of TP53 mutant versus wild-type tumors and squamous/basal tumors versus all other tumors for arm-level CNAs.Supplemental Table 10. Linear mixed model of TP53 mutated tumors within the basal/squamous subtypes comparing hallmark signature score to aneuploidy score with tumor subtype as a covariate.Supplemental Table 11. Genetically engineered mouse model sample information. (aCGH = competitive genomic hybridization array).Supplemental Table 12. Wilcoxon rank sum test of somatic alterations versus hallmark signature scores utilizing data from the Molecular Taxonomy of Breast Cancer International Consortium  Click here for additional data file
Genes (108): MECOM, CDKN1A, JAM3, CDH1, BRAF, EGFR, DDAH1, LYZ, APC, RNF43, MCL1, ZNF750, ERBB2, KCNAB2, CCND2, BCL2L1, TAFA5, NF1, ZNF217, VENTX, RB1, MEN1, IDH1, MDM4, MAP2K4, ATAD1, FUBP1, MTNR1A, CD44, QRSL1, PIK3R1, GRIN2A, CD58, FGFR3, SF3B1, CDKN1B, RAB40B, GNA11, VHL, CHSY1, IDH2, GATA3, SETD2, NF2, RYR3, CTSS, LSAMP, COX18, MDM2, NOTCH1, KIT, CIC, FAT1, KMT2B, ATRX, SMARCA4, CREBBP, BAP1, P3H2, NFE2L2, SPOP, SMAD4, KMT2D, CTNNB1, ZNF703, CCNE1, CDKN2C, GATD1, PBRM1, CDK4, NSD3, KDM6A, FOXA1, EHMT1, TFDP1, HRAS, LRP1B, FOXP1, FOXF2, MTOR, STK11, PPP2R1A, TERT, ARID1A, PTEN, CHD4, ARHGAP35, SBNO2, GNAQ, FBXW7, CCND1, CDKN2A, NRAS, MYC, ATG7, KEAP1, B2M, MGA, TP53, KRAS, MAP3K1, PIK3CA, GBA2, KAT6A, RASA1, CTCF, SOX9, PDGFRA

Column: crc-22-0073-s01.xlsx-Table_S6-Somatic_alteration; crc-22-0073-s01.xlsx-Table_S7-Category_of_alteration
Genes (78): MDM2, FGFR3, CDKN1B, PPP2R1A, CREBBP, RB1, CCND1, RYR3, ATAD1, KRAS, VENTX, MGA, KCNAB2, MDM4, JAM3, CTNNB1, MECOM, EGFR, CD58, SETD2, CDKN2A, PBRM1, MAP2K4, MCL1, CHSY1, ARID1A, GBA2, IDH1, FAT1, MYC, NOTCH1, P3H2, DDAH1, ZNF217, KMT2D, APC, CDK4, LYZ, BAP1, ERBB2, FBXW7, KAT6A, NF1, MTNR1A, LSAMP, RAB40B, QRSL1, CDH1, PIK3R1, ZNF703, TERT, EHMT1, TAFA5, FOXF2, STK11, TP53, ATG7, CCNE1, LRP1B, CD44, FOXP1, ATRX, BRAF, SBNO2, TFDP1, BCL2L1, NSD3, COX18, GATD1, CCND2, PDGFRA, PTEN, SMAD4, PIK3CA, NFE2L2, HRAS, CTSS, CDKN2C

Column: crc-22-0073-s01.xlsx-Table_S8-Somatic_alteration
Genes (34): GATD1, CDKN1B, MYC, TAFA5, BCL2L1, ARID1A, NFE2L2, CCNE1, CDKN2A, NF1, CDH1, RAB40B, CDK4, RB1, DDAH1, BRAF, CREBBP, ERBB2, BAP1, PIK3CA, FOXP1, MDM2, ZNF217, PTEN, LYZ, MECOM, CCND1, TP53, CTNNB1, FAT1, TERT, IDH1, MCL1, MAP2K4
